Paper: PMC7933933
Gene lists read by software from the paper's tables and supplementary files (Rummagene). Names were converted to human gene symbols, whatever the organism studied; row order is not kept.

Column: JCMM-25-2666.nxml--Antibodies
Caption: by incubating with primary antibodies. Concentrations of primary antibodies used are shown in Table **2**  List of primary antibodies used for immunofluorescence stainingCD166CD146CD44C‐kitVimentinBeta‐cateninBMP2BMP6BMP7BMP9BMPRIIOPGSmad1/5/8
Genes (8): ALCAM, BMP2, BMP6, BMP7, CD44, GDF2, MCAM, TNFRSF11B
